Gene lists read by software from the paper's tables and supplementary files (Rummagene). Names were converted to human gene symbols, whatever the organism studied; row order is not kept.

Genes (88): RHOH, DPP3, HDAC6, TAF4B, PPP1R11, MRPS5, ROBO4, PPP6C, POC1B, GLUD1, EHD3, NUP188, DUSP11, OLR1, UTP20, SLC48A1, GGCX, RPL36AL, MBP, RNF34, GOLPH3, FGB, PRIM2, SLC22A5, KIF23, SELPLG, YAF2, PPIL2, GSTO1, HSPB8, SGPP1, PTK2, CDKN1B, SULT1E1, PPRC1, PRR5L, ELF3, AFG2B, GPAA1, RHOBTB3, EGFL7, ERP29, KIF5C, HAUS5, NEXN, NKIRAS1, GATA4, HNRNPH1, RAD23A, TUBA4A, COXFA4, PTPN6, KIAA0513, SDAD1, FIG4, LRRC61, NUCB2, HIGD1A, UBR5, TSEN2, MST1, RPL10, TMEM131, TGFB3, FCHSD2, FANCA, RAB3GAP2, FBXO22, MAD1L1, SKA2, PRDX2, NDUFB5, PDE4DIP, HDAC2, MAFG, LTA4H, RSBN1, GGH, FGFR1, MRPL48, TFF1, NRP1, SASH1, FDXR, TM7SF2, PER1, PAK1, TBK1
Column: srep17386-s2.xls-S3-Unnamed_28
Caption: Supplementary Tables

Genes (86): SEMA4A, DENND2B, FGD2, PYCARD, HACD2, FLNB, TPD52L1, KLC4, SMAD2, MAN2C1, NT5DC2, SELENOI, SYVN1, HIF1AN, HNRNPL, PSMC2, CHD6, MAST2, PSIP1, FANCG, PRPF4, DTX3L, RGS10, EI24, NOM1, NDUFA5, GPATCH4, MRPS7, NUP214, ZFAND5, FOXP1, SH2B3, TIMM50, MRPL50, PTPRH, KPNA2, HECW2, SH3GLB1, HNRNPM, TNFSF9, NPAT, SCD, PILRB, RPL10A, PARD6B, TSEN54, TIPRL, NARS1, PCGF1, SENP8, GATAD2B, FLRT3, PTGES2, SNRNP27, MAPRE1, NPC2, RNF4, PTGS2, ETF1, SETX, GRHL2, GIPC1, PUM1, VRK3, FKBPL, TOR1AIP1, HLA-A, SCOC, MDK, OCLN, FKBP8, SOD3, PBX3, GORASP2, THBS1, E4F1, HEYL, PLA2G10, IFT80, HDDC3, PANK4, SUN1, TLE4, GSTP1, RECQL4, MRM3
Column: srep17386-s2.xls-S3-Unnamed_29
Caption: Supplementary Tables

Genes (84): TNC, TMEM216, RB1, TNIP1, FLNC, RPL11, PKD2, PUS7, NDUFV3, OLA1, CMTR1, ROGDI, NIPBL, HPS1, TBCA, SFPQ, TNRC6A, TLR1, CAVIN2, RAB1B, MRPL54, PLEKHG4, PPID, FRYL, PCBD2, IGFBP5, MAD2L1, RSU1, TNIK, FEN1, RNF43, GPT2, JADE1, OXA1L, NDC1, NUBP1, PTPN3, HLA-B, PDLIM3, PBLD, PTPRE, MBD6, TRIM69, QSOX1, PAICS, HINFP, SDCCAG8, SDCBP2, SH2B1, HNRNPA0, RANBP6, G3BP2, HES4, CHRNB1, HIPK2, THBS2, GCLM, PTPN11, AGO3, HSPB1, KLF15, MICA, GRWD1, EFHD2, MAPK6, GMPPA, GRK5, ETFA, NLRX1, RGS16, TRIM26, TBX2, SRGAP1, FKBP4, EHBP1, XPO1, TRPM2, SIT1, EWSR1, HSD17B12, HMOX2, SMAD3, PAWR, ZNF337
Column: srep17386-s2.xls-S3-Unnamed_30
Caption: Supplementary Tables

Genes (81): GRPEL2, TNFRSF10B, GTF3C1, CKM, NUBP2, UBR1, TCF7L2, SEC11A, THY1, PALB2, IRAK2, TGFB2, ENC1, HMG20B, EFNB1, MAPRE2, MRPS10, IGFBP6, UPK1B, TXNL4A, GIN1, GGA1, XPOT, GAS2, HNRNPUL1, POU2F2, UBE2F, TNIP2, GADD45B, ILK, RNF5, NOL11, RPL12, TLR4, GRK6, CYRIB, ETV7, PKD2, PRF1, S100A10, TRMT61A, HNRNPA3, SMAD4, MFN1, CEMIP, SH3BGRL2, PRKD2, TSPAN4, PITX1, SERBP1, MAX, PCYT1A, FLI1, SMARCD2, RAD23B, PRKRIP1, PMPCA, HNF1A, SKIC2, FOXM1, RAD21, STK17A, HLA-C, RGS13, PCCB, TBL1XR1, SELENOP, RC3H2, RCN3, RBPJ, FYN, FUBP3, TNS3, RREB1, OCIAD1, PDLIM3, PKN2, TTF2, GXYLT1, RGS2, LAG3
Column: srep17386-s2.xls-S3-Unnamed_31
Caption: Supplementary Tables

Genes (82): RILPL2, MDM2, EME1, IGFBP4, ZNF346, GPD1, PTPRF, PLPP3, GSS, TRPV2, SLC25A20, HNRNPAB, MRPS11, CEP295, CLCN3, JOSD2, RAB11FIP4, MLST8, GIPC2, PPP1R10, GNPTAB, RLF, RHBDF1, SERPINE2, SDAD1, IRAK3, IPO11, UBE2J2, HR, UBQLN1, UBR2, TNFSF4, THNSL1, STOML2, SEC23B, PARD6B, OFD1, RALGPS1, PEA15, HMGB2, ERN1, SMPDL3A, TM4SF20, PARK7, USP32, PLAC8, FAM171A1, TTC1, MLLT6, PKN3, HSPD1, SCGB3A1, TRAPPC10, RAB34, SIPA1, HNRNPF, TRAF3, HMGB1, PGAM5, VAV1, UBR3, PIGO, RNF6, PTPN12, UPP1, FNBP1, GNAO1, RPL13, HGD, SSRP1, STK24, ZNF174, MIB2, SHH, LMO7, SLC7A8, NOL9, ITGA8, PPID, GCC1, RRS1, HOXB3
Column: srep17386-s2.xls-S3-Unnamed_32
Caption: Supplementary Tables

Genes (79): HERC5, LSR, TUT1, HK1, TRIP10, SEMA3B, PPP1R13L, VCAN, RNFT1, VBP1, ESM1, HOXC11, SNRNP70, SCAMP2, GBP2, MRPS14, GIT2, SEL1L, PXN, TOX4, RSRC2, THAP4, RABEPK, RAB8B, HNRNPH2, SERPINF1, KLHL3, GNB1, ISCU, SASS6, PRPF18, VASN, RPL13A, PNPT1, KIF2C, MRPS15, TPRKB, EXO1, IFRD1, HIPK1, TACC2, KIAA1191, TRAF3IP3, MAGEA12, SLC4A4, USP4, PLXNB1, KAT2B, BLOC1S5, GCHFR, ENTR1, IFNGR1, UBR4, GNS, LAMA2, PEBP1, CREBZF, PDAP1, KAT5, RAB11FIP1, YTHDF2, ITIH2, TRUB1, GDF15, PLCB1, POU2F1, MORC2, OSBP, URB2, HNRNPA1, SMYD3, SBF2, SMPD3, RSPRY1, NRXN3, TUBB, NEK2, SRM, SETBP1
Column: srep17386-s2.xls-S3-Unnamed_33
Caption: Supplementary Tables

Genes (76): SFRP2, YWHAE, SEC61B, SIGLEC10, SULT2A1, UNKL, WWP2, TPD52, KRR1, TXNRD1, GSTA1, HSP90AA1, SMPD1, KLF10, LIMS2, VPS8, GNB4, GTF2I, SMCR8, RAMP2, HK2, LZIC, PFDN4, GPX1, SH2B2, SIAH1, CREM, SESN2, HNRNPH3, PRR11, RBM33, PEX1, MAGEA6, FAF2, TIMM13, HIF1A, GLOD4, SET, IKZF2, PPM1F, POLI, WASHC4, PTPA, MCL1, TWIST1, RPL14, TBC1D1, SP110, NEDD9, S100A2, MRPS2, SSTR1, P4HA1, PCIF1, NFIA, HYOU1, TARBP2, RNASE1, IGHMBP2, FANCD2, TRIM22, UBXN4, KIF4A, JPH1, HOXC6, RBP4, GNPDA1, NDUFB5, TSEN34, MSL3, MAP3K6, SSBP3, VWF, RBMS1, SKIC2, RAPGEF6
Column: srep17386-s2.xls-S3-Unnamed_34
Caption: Supplementary Tables

Genes (74): HSD17B11, RBM17, INTS7, RASGRP1, FBXO34, RAB35, PDLIM1, RPL26L1, USP36, RCAN1, LPAR1, TXNL4A, UBL5, IFRD2, ZBTB20, NEK3, HLA-E, TGFA, PADI2, KLF13, ING2, RHOJ, SLAMF6, GRB2, CUL9, SETD1B, SIM2, VGLL4, ZBTB11, MRPS30, FASTKD5, SIRPA, MTOR, KIFC1, PTP4A1, LMNB2, HNRNPF, MFAP1, GPR183, SETD5, SNTB1, RPL15, MEX3D, TRIM11, ST6GALNAC2, HSPA5, POLD1, HOXD8, PRNP, PHAX, GPBP1L1, VCAN, SYNRG, HSPA14, RHPN1, ZKSCAN5, MDN1, SSNA1, RBP4, TNFRSF1A, NUF2, GLRX5, CCAR2, LEF1, SERP1, VPS37C, SLPI, UBXN6, SH3BP2, HNRNPDL, MACF1, TNS4, TFF1, ORMDL1
Column: srep17386-s2.xls-S3-Unnamed_35
Caption: Supplementary Tables

Genes (71): SHC1, UNK, GNE, SLC25A11, LEMD3, ZEB1, RBM45, IER3, SCYL3, TSPAN1, ILF2, SNRK, RIDA, PSMB7, HPN, NAMPT, PGAM1, TPST1, TOR1AIP2, VPS37B, RSRC1, MMS19, SLC1A4, MAN1A2, MRPS34, JAG1, U2AF1, GMPS, SLC12A4, RGS4, HCLS1, MAMSTR, POLE, SQSTM1, GPRIN2, JOSD1, UCHL3, LGALS9, RFX5, SPATA2, HSPA8, SURF6, SDHA, RBPMS, RAB24, LASP1, SPATA20, LY6E, KBTBD4, RPL18, UBL7, SMC3, NUSAP1, VCL, POLR3E, LEPROT, TRMT6, POLDIP2, GRB7, IP6K1, NUP50, FKBP10, SLC2A3, TLK1, CXCL5, MKNK2, PHPT1, WDR74, ZNF593, MAGED2, MYLIP
Column: srep17386-s2.xls-S3-Unnamed_36
Caption: Supplementary Tables

Genes (70): LIFR, IRGQ, ZFP36L1, PRPF6, TCTA, TSEN54, ZNF107, MRPS35, WDTC1, KBTBD6, MAN1C1, PPA2, HMGN4, KDM1A, HEXA, SOD1, HDAC11, ZNF521, DCAF10, UBA1, TBP, MAML1, RHOB, SDC2, HSPE1, TNFRSF10B, MYC, RPL19, SLC25A13, LIN7C, PAXBP1, SH2B1, ICAM1, POLG, RALBP1, PICK1, SOCS1, RNF31, SSBP1, SPINK1, ZNF326, MAN2C1, PIM3, TOPORS, SLC7A11, SDC4, LBR, UFSP2, IER5, MLF1, TIMP2, TPM1, NDOR1, SLAMF1, SNRNP27, MCM2, PRC1, PEX14, SECTM1, KRT19, GSR, METTL1, PRRC1, PSMD7, LITAF, LRRC4C, USP25, TTC28, XK, GOT2
Column: srep17386-s2.xls-S3-Unnamed_37
Caption: Supplementary Tables

Genes (66): KDM5A, MAP3K4, HLA-DQA1, VPS28, MSL2, NTAQ1, IFI35, PPIP5K2, SRP54, GSPT1, KRT10, TMEM160, S1PR2, HMBS, MAPKAP1, MARCHF2, TMEM43, PPFIBP2, DDX31, TRAF3IP2, MMP24, TEAD4, MAP3K12, JMJD6, GOLGA2, RND3, RALGAPB, TPR, KAT5, ZC3H12A, ZNF622, MYO1B, SH2D4A, MED11, RPL21, MRRF, WDR45B, SPR, PTCD3, MLLT1, PHKB, RASA2, HNRNPR, TMEM203, SEMA6A, NRF1, SP110, ZFHX3, WASF2, STOML2, RAB5B, TRAF7, MCM3, ZNRF3, SRPX, KRT8, RFC1, LMCD1, POLG, SLC1A2, ISL1, TXNIP, RACGAP1, MEIS1, HOXB9, SSR2
Column: srep17386-s2.xls-S3-Unnamed_38
Caption: Supplementary Tables

Genes (64): WDR45, SPIB, MCM4, HSH2D, SMNDC1, MDP1, SSU72, PPIL4, MYCBP2, POLH, SMU1, TSNAX, MAGEA3, ZG16B, IFIH1, HVCN1, ZSCAN32, GPC3, SEMA4A, MOCS3, TMX1, PRKAB2, PTRH1, DGCR8, HSD17B14, TCF7L1, MTRF1, KLF9, NUPR1, ZSCAN31, LGALS3, HARS1, NHERF1, TM9SF2, TRAK1, KATNAL1, VPS37A, PINX1, RP9, RINT1, MYO1D, RPL22, TFEC, MRPS27, METTL9, RDH5, MGST3, LNPEP, SEC24A, TARS2, TRIM2, SRCAP, IRAG1, MTERF3, RPN2, MDM4, KCTD10, MAML3, RABGGTB, ZC3H18, TRIM32, HOXD1, SRGN, TUBA1A
Column: srep17386-s2.xls-S3-Unnamed_39
Caption: Supplementary Tables

Genes (61): MAP1LC3B, HRH3, PRR11, NCAPG2, RNF26, IFFO1, TCP1, RPS6KA5, MYOF, KLHL42, TRMT61B, ZNRF1, MYL12B, DHX8, SEMA4B, MECOM, IFIT3, POLDIP3, SEMA4G, RHOT1, HLA-B, VTA1, ID1, MINPP1, LRP6, S100P, USP5, STAP1, MYL12A, RPL23, LCOR, NCAPD3, SMG1, ZC3H7A, SEH1L, RAB17, STAG1, PRKRIP1, TMEM51, MRPL45, KIF3B, TXNRD2, TUBD1, NYNRIN, H2AX, TTF1, MTG1, MZT1, RAB29, MYOCD, MTPAP, VPS37B, MRPL38, ZBTB21, INPPL1, TRIM35, STK11, STARD13, TJAP1, TMT1A, SPART
Column: srep17386-s2.xls-S3-Unnamed_40
Caption: Supplementary Tables

Genes (60): TEK, UGDH, NCAPD2, STAG2, ID2, KLHL20, MAPK13, TUFT1, TTYH3, SCNM1, MTDH, NCOA3, NDUFB10, SKA3, IFIT5, NCAPH, SERF2, SMG5, MRPS31, TADA3, RBM27, MYL6, REXO4, NDUFS1, STAT2, UQCC1, TRIM5, NKX3-2, STRADB, MAD1L1, STK17B, ZNF823, KLHL12, RPL23A, PMAIP1, IRS1, USP9X, VTI1A, SH2B2, IL2RG, PSME4, ZNF239, HMGCS1, PPIL1, KMT2E, USPL1, RAPGEF5, ICAM2, MAGOHB, SPTBN1, SS18L1, DLD, MFN2, NFIL3, MLH1, SGK1, MMUT, VPS37C, HNRNPUL2, ZNF639
Column: srep17386-s2.xls-S3-Unnamed_41
Caption: Supplementary Tables

Genes (55): SH2D3A, STAU1, IDH1, RFX7, NEK6, ISG20L2, ZNF32, IL32, TAF10, TBL1X, ID3, IKBKE, STX6, UBE2G1, ST6GAL1, NR0B2, MTMR14, LARS1, TNS2, NDUFA8, MYD88, SPTBN1, MAFK, SKP2, ZBED5, PNKD, NFKB2, PREX1, UBE2D3, SF1, SPRYD3, RPL24, DNAH7, SUB1, NDUFA6, RFXANK, NAPA, MRPL44, NUCB1, MARF1, MUC20, RDH5, TLE3, YARS1, ITGA4, NEDD4L, NDC80, TMPRSS3, YARS2, MYOCD, SLC2A4RG, MBTD1, USP37, LUC7L2, N4BP2
Column: srep17386-s2.xls-S3-Unnamed_42
Caption: Supplementary Tables

Genes (52): IDH3B, NEK7, PBX1, IRF1, DNAJB6, NR1H2, STOM, RPL26, PANK1, UBE2E3, SAMD9L, NDUFA9, NBR1, VAV2, KIFAP3, TMX4, NR1H3, TFIP11, RNFT1, IL1R2, MBD4, TRIO, TNFRSF12A, SLMAP, MAD2L1BP, NFAT5, USO1, TFPI, POR, IFT20, PRPF19, NME7, NDFIP1, STX16, SLC29A1, SUDS3, NPM1, TNFRSF1B, SLC25A38, LIF, NDUFS4, ITPR1, MED16, NONO, RIPK3, ZDHHC4, SYK, SIX1, MTHFR, CNOT12, ITFG2, ZNF587
Column: srep17386-s2.xls-S3-Unnamed_43
Caption: Supplementary Tables

Genes (52): SURF4, PANK2, SVIL, ILF3, NUBP2, RPL27, TLR1, SOD2, MYL4, NCOA7, NUDCD2, VCPIP1, SPAG5, LRBA, NEDD4, KRT7, KDELR1, NUTF2, PPP3CA, KCNE4, TTC28, PRR4, TNFRSF9, ZNF8, IRF2, OAZ1, NTF3, SP100, VNN2, NDUFAF1, IL33R, UBE2G2, SURF6, TP53, SBNO2, PDGFRA, DUOX1, NR4A2, NFIC, MAPRE1, NUDT3, URB1, MORN2, THG1L, TNFRSF21, SLC38A2, NSUN5, SATB2, TRADD, MBTPS1, SALL4, MGLL
Column: srep17386-s2.xls-S3-Unnamed_44
Caption: Supplementary Tables

Genes (51): KDM6A, VAMP4, SRRM1, NF1, RPL27A, E2F6, OCLN, PXMP2, WFS1, UBE3C, MAP4K1, MIER1, MDC1, UBE2H, MCM5, MTERF4, PRR5, TOR1A, TAF7, NFIX, PIAS2, LAD1, ORAI3, NCAM1, OTUB1, NUP205, TRAPPC1, ODF2, PHLDB2, OTUD7B, WIPF2, PDZD11, SEC11C, SORBS3, WTAP, TLR10, MPHOSPH6, SCP2, NELFCD, TRIAP1, TAF1C, LRRC59, SLC7A7, TYROBP, TSC1, KCNH2, NUSAP1, NSMAF, ING5, SMUG1, NDUFAF3
Column: srep17386-s2.xls-S3-Unnamed_45
Caption: Supplementary Tables

Genes (50): MVP, TPRN, YRDC, XCL1, UBE2J2, RPL28, ZNF281, LYPLA1, LAPTM5, PCSK6, SRBD1, MAP4K5, PDIA3, TAF5, EEF1A2, MCM7, WIPI2, TMCO1, PBK, MLH1, VAV1, NUDT1, ZNF398, KHDRBS1, PKIG, SP2, PARP4, NUP155, THAP1, KMT5C, PDE4A, NDUFAF4, RCAN2, WFDC2, TEAD1, CEP170B, NRDC, SERPINA3, MRPS12, PCID2, MIER2, SERPINH1, IP6K2, PITPNC1, TRAPPC6B, PCMTD1, PEG10, PRR5L, PPP5C, TNFRSF13B
Column: srep17386-s2.xls-S3-Unnamed_46
Caption: Supplementary Tables

Genes (49): TUBA1C, YIPF2, PHYHIPL, PRSS21, MCM8, MRPL36, RPL29, UBAC1, TP53BP2, TRAF4, MAT2A, PDCD11, PLAG1, NUP214, ZNF746, ZNF33B, TNFRSF17, KHDRBS3, WNK1, SPN, MICAL1, MNT, PICALM, SERTAD1, RPS6KB1, YEATS4, TAF6, NDUFS2, SHE, PKP3, NAT9, RGS14, C2CD5, NUP210, PCBP1, ITPRID2, PDRG1, NADSYN1, EGR4, ZFP36, PCK1, PHF19, TIMM8A, PFKFB2, LCMT1, UBE2T, TGM2, PHGDH, LCP1
Column: srep17386-s2.xls-S3-Unnamed_47
Caption: Supplementary Tables

Genes (45): METAP1, ZSCAN18, TP53RK, SLC25A1, UBE2C, NCK1, MSH2, PDHB, MCOLN1, PIP5K1A, YIPF2, NDUFS3, PDXDC1, UROD, RANGAP1, LENG8, PKN1, TNFAIP3, UBE2Z, OPA1, SNU13, PLEKHA6, MXD1, LAP3, SIRT7, PECR, RTN4, PLEKHM2, TRIP13, EIF4ENIF1, POLA2, UFC1, PLCB3, PKMYT1, RPL3, TAF9, PINK1, RPTOR, YWHAG, NCLN, PFN2, SYNE2, LPXN, KATNIP, SRF
Column: srep17386-s2.xls-S3-Unnamed_48
Caption: Supplementary Tables

Genes (43): POLR2A, MSH3, UBE4A, PNRC2, LTBP4, MIF, PPP1R12B, POLE4, NGRN, STMN3, SCARF1, SNX18, PAPOLA, LRRK2, VPS53, ZBTB3, PNKP, PPP1R7, PLEKHA7, ZNF227, KIF21A, OPTN, NEIL1, RPL31, UBE2H, TPD52L2, SARAF, PDIA6, SMYD4, PHB2, PHLDB2, PPAN, PTBP2, TFPT, RRP9, LIN37, OGFOD2, MGA, MXI1, PYM1, RNH1, EME2, TTLL5
Column: srep17386-s2.xls-S3-Unnamed_49
Caption: Supplementary Tables

Genes (42): U2AF2, PTGES, LYN, SYMPK, RAD51, KIF3A, MSH6, UHRF2, MAPK1IP1L, ZBTB35, POLR3B, KMT2C, ORMDL3, ZNF585B, SNX19, POLR1F, NEK8, LY86, TMEM9, ZC3HC1, PSENEN, DMTN, PPP1CB, SIVA1, SORBS2, PPFIBP1, PHC2, SDHAF2, PPP1R13B, PDXK, PPP1R2, PPP1R9B, RELL2, TRAF7, SCFD1, PARS2, UCHL1, RPL32, PELP1, PABPN1, PAPPA, MLEC
Column: srep17386-s2.xls-S3-Unnamed_50
Caption: Supplementary Tables

Genes (40): PAFAH1B3, PPP2R5C, PTEN, PRICKLE2, SERPINB1, PSMD5, RPL23, PHB1, MBD1, MYH9, TOM1L2, PFDN5, ZHX2, PTGS1, PPP1R3D, RAB11FIP1, RCC1, USP31, PCYT2, YY1AP1, TAF15, PRKACA, PRKCI, NAA20, SLC27A4, SSR1, FEM1B, PRPSAP1, MSX1, PEF1, UROS, TXNL1, PDSS2, LY9, RPL35, SLC16A1, MARCHF9, SPHK1, LACTB, ZNF768
Column: srep17386-s2.xls-S3-Unnamed_51
Caption: Supplementary Tables

Genes (38): RPL23A, SLC4A2, RAB6A, ZMYM2, PTP4A3, NCOA4, MCRS1, SHARPIN, NASP, TRIM24, PTOV1, ZNFX1, RABGAP1L, PMPCB, RHPN1, MITD1, PIK3CA, PITX1, RPL35A, SYNE1, PHF12, RCBTB1, RRM2, SPRY4, TRAPPC9, RASAL3, PTPN14, MAP3K9, PSG9, LAMP1, SLC39A6, FICD, PRRG2, UCKL1, MUTYH, ZC3H10, PDCD5, VEGFA
Column: srep17386-s2.xls-S3-Unnamed_52
Caption: Supplementary Tables

Genes (39): RBM43, FMN1, SNCA, MRTFA, PTCD1, POLRMT, VIM, MDFI, RPL36A, LENG9, PTPRB, ZDHHC23, SND1, NCOA6, RARA, RTN2, MAP7, RGS3, PVR, RAB3IL1, NBN, PLXNA2, RNF141, RPL29, SMARCC2, POLQ, RPLP2, PIK3CB, TEX2, XPO4, RAB13, PAIP2B, PSMB3, UACA, HACD3, ZNRF1, TTC19, TAC3, ZNF35
Column: srep17386-s2.xls-S3-Unnamed_53
Caption: Supplementary Tables

Genes (38): POLR2C, PURA, NDEL1, RAB21, RPL37A, SMARCD1, FNDC5, RBM3, SCG2, REXO1, TXNL1, RPN2, WDR20, MOV10, RARG, PCMT1, RPL3, TESC, NCKIPSD, PPP1R8, TPP1, SAFB2, RAB2B, PUS1, SEMA6A, ZSCAN12, MEAF6, PPIF, ZBTB7A, SPINT1, ZNF165, PIK3R1, SPAG9, RAB11FIP2, MEF2C, LIN52, XPO5, SAMD4A
Column: srep17386-s2.xls-S3-Unnamed_54
Caption: Supplementary Tables

Genes (35): SAMHD1, SLC25A10, RPL32, RFX1, SENP3, YTHDF1, RPL4, ZNF263, PON2, SPNS1, RAB34, RALGAPA1, SNRPA, PIK3R2, RABEP1, XRCC2, RBM4, NHEJ1, LRRC14, USP48, METAP2, PRDM1, UIMC1, SS18, PUSL1, GABRB3, ZNRD2, PRKRA, RFFL, TLR5, PDCD5, MED15, MTMR12, SLC3A2, NFE2L1
Column: srep17386-s2.xls-S3-Unnamed_55
Caption: Supplementary Tables

Genes (36): RPL36A, PRDX5, PSG9, PYCR2, NHERF1, TRIB2, SNRPD1, NSL1, PIK3R3, RBM42, RHOA, REV3L, XDH, SFN, SLC7A5, ZFR, PDIA4, RRAS2, TMEM214, ST14, STIP1, RNGTT, NFKB1, MEGF11, VANGL2, RBBP4, RAMP2, MKLN1, RABIF, GBF1, ZBTB40, RPL5, ZNF655, SEC23A, MADD, NLRP2
Column: srep17386-s2.xls-S3-Unnamed_56
Caption: Supplementary Tables

Genes (35): RNF216, STYXL1, NT5DC2, SH3RF2, RPL6, SPC24, NLRC5, ZNF703, MEGF8, UPK1B, PREB, RPUSD3, RHOJ, ORC3, TRMT1, RBM15, MAP2K6, RPL37, RPGR, PLCG1, PSMD11, PFAS, RRN3, GHRL, RRP8, ZGPAT, SEC24C, ZDHHC6, TAOK3, MS4A7, SH3BP5L, ROR1, VPS4B, SNAP25, SYF2
Column: srep17386-s2.xls-S3-Unnamed_57
Caption: Supplementary Tables

Genes (35): TMBIM6, ZNF317, SENP1, RUNX1, SLC33A2, SPRED2, RPP14, TAF5L, TACC3, SLC12A6, ZNF473, PTK2B, MX2, SAMD4A, SHCBP1, WEE1, SEC62, ZNF740, MCFD2, PTPN4, SPC25, RPL41, REPIN1, GIP, RPL7, P4HA1, PSMD12, RPL36AL, RTN3, RPUSD4, VPS52, OGG1, TUBGCP2, PGD, NUMA1
Column: srep17386-s2.xls-S3-Unnamed_58
Caption: Supplementary Tables

Genes (31): STIL, RUNX3, TMEM41B, PPP4R3B, TMEM11, RPS11, TYMS, NAGK, RPP25, RPL7A, SUPV3L1, RABGGTA, MRPS18B, TBC1D5, SHMT1, PTPRS, PARP10, SEMA3A, PALB2, RAPGEF1, SIK1, PIGP, SAFB, SEC16A, GIT1, YTHDC2, PAAF1, MEST, STRADA, REST, SELENOT
Column: srep17386-s2.xls-S3-Unnamed_59
Caption: Supplementary Tables

Genes (30): TIMM44, SIK2, PCBP2, OGA, TNPO3, SAP130, TAF1D, RFX5, ZFP91, RPS14, PARP12, RAD51C, PITPNB, SGPL1, UFSP2, SCAMP3, PAFAH1B2, RPP38, SFRP1, NCF4, STXBP3, MTHFS, SEC22B, PTTG1IP, RPL8, SGCD, GLYR1, TOMM20, STK4, TRUB2
Column: srep17386-s2.xls-S3-Unnamed_60
Caption: Supplementary Tables

Genes (30): PANK2, UTP3, TOLLIP, RANBP9, SH3BGRL3, RPL9, PARP14, SATB1, PPIB, RCC1L, QTRT1, TSC22D1, TBC1D15, SIRT1, RPS6KA1, SH3BP1, THAP7, TOMM22, TFAM, ZNF226, SIN3A, NCKAP1L, MGRN1, GMPR, RPS15, MTMR6, SH3YL1, SIK3, PCNA, TBPL1
Column: srep17386-s2.xls-S3-Unnamed_61
Caption: Supplementary Tables

Genes (30): EIPR1, RHOT2, TM9SF2, RPLP0, TBC1D2B, MTCH1, TIMELESS, SHKBP1, TOMM40, ZNF354A, SMAD6, SYNM, RAB27A, PBRM1, TPM4, MTMR9, SIAH2, PDE4D, SYNPO, SERPINB5, PARP3, NET1, YARS2, SKAP1, PRKAG2, SLC11A2, RPS16, THEM4, RXRB, GSK3A
Column: srep17386-s2.xls-S3-Unnamed_62
Caption: Supplementary Tables

Genes (30): TBCCD1, TP53AIP1, RPS21, RNMT, MVK, POFUT1, SMAD7, HAND1, RPLP1, SRFBP1, KMT5A, UNC45A, TLN1, SMARCE1, YIPF2, TIAL1, RAB30, PARP9, SLC35B2, TIPIN, PTRH2, PCNA, SMARCA5, TM9SF4, NR2F6, MTERF1, TAGLN, RO60, TNS1, ZNF496
Column: srep17386-s2.xls-S3-Unnamed_63
Caption: Supplementary Tables

Genes (30): NR3C1, SIN3A, RIF1, RAB11A, MACO1, RPLP2, POLA1, MYF6, TSPYL2, TM4SF20, HBP1, NUDCD3, RPS19BP1, TMPO, ZNF622, ZNF512B, TNIP2, TP53BP2, TSFM, TRA2A, RPS25, SP5, SMURF2, TEK, SNX12, ATP5MK, SMC4, PDPK1, SS18, PHF23
Column: srep17386-s2.xls-S3-Unnamed_64
Caption: Supplementary Tables

Genes (27): MYO1F, TNPO2, SNX17, TMBIM4, XPO5, RNF10, SDF2L1, PAK4, HCFC1, TRA2B, PARN, TOP1, UCP2, SMYD2, TUBA1C, RPS10, TNS2, RAB14, POLD3, PIGU, SNIP1, SIN3B, RPS27, POLE, TTC14, SUPT5H, ST3GAL2
Column: srep17386-s2.xls-S3-Unnamed_65
Caption: Supplementary Tables

Genes (27): RAB5C, STAM2, SEC61A1, TANK, PARVG, TESK2, HECTD3, SNX8, PPA1, TMEM109, UBE2L3, PPP2R1A, SP1, PLAGL2, TRAPPC4, NDUFA7, PARP2, SLC25A36, S100A8, YWHAQ, SOX9, YBX1, RPS27A, TP53BP1, RPS11, WDR1, XPO7
Column: srep17386-s2.xls-S3-Unnamed_66
Caption: Supplementary Tables

Genes (26): PPP3CC, RPS28, YIF1A, NIF3L1, TNS1, TRAM1, SMS, PCF11, WDR4, SELENBP1, WWC1, USP13, HNRNPA0, PAX8, TFAP2C, RPS12, SAT1, PSMB8, SPOP, PLAUR, RAB7A, SPEN, ZBTB38, TCEA1, UBE2T, SP110
Column: srep17386-s2.xls-S3-Unnamed_67
Caption: Supplementary Tables

Genes (23): STX18, PLK2, RPS29, ZMIZ1, YES1, HOOK3, TIMM50, TRIM25, SPTBN4, SCO1, SRC, PDE6D, RPS13, TNXB, TES, PRKDC, SP3, SERPINA1, XPO6, NLE1, PSME1, RANBP1, PECAM1
Column: srep17386-s2.xls-S3-Unnamed_68
Caption: Supplementary Tables

Genes (23): TRAM2, PSD3, TUBGCP3, TINF2, HS1BP3, SLC1A3, RBM8A, PDK2, NME1, ZWILCH, TBX3, TMED10, PTPRU, STAMBP, PIK3CD, PLXNB2, ZMIZ2, SERPINB9, ZER1, SYN1, RPS3, RPS14, TGFBR2
Column: srep17386-s2.xls-S3-Unnamed_69
Caption: Supplementary Tables

Genes (22): TMEM160, ZSCAN32, SYNJ1, TTC28, RHOC, RAP1GAP, TNFRSF19, HTR1E, SNAPC5, RPS7, PIP4K2A, PYGB, NOC4L, TCF19, SERTAD3, TUBGCP5, TMEM123, RPS15, SVEP1, PDS5B, PMF1, ZWINT
Column: srep17386-s2.xls-S3-Unnamed_70
Caption: Supplementary Tables

Genes (20): TCF7, IFT172, SNX19, RAD1, UHRF1, PRKACB, TP53INP2, SIX2, UBOX5, RPS9, RNF213, RNF170, PEX19, SYNJ2, POFUT1, TOB2, RPS15A, UBE2Q1, NPDC1, SKIC3
Column: srep17386-s2.xls-S3-Unnamed_71
Caption: Supplementary Tables

Genes (19): TNK2, PRKCB, RPS16, RPL36, TRABD, TXNDC9, TRIM28, RAD18, NUDT18, RPSA, PPP1R15A, IKZF5, NSD2, SPRYD4, USF2, PIGG, SNRPG, TCF7L1, SAMD9L
Column: srep17386-s2.xls-S3-Unnamed_72
Caption: Supplementary Tables

Genes (19): OGDH, PIP4K2C, SCO2, IRF6, TRMT61A, ULBP2, SDCBP, RRM1, SULT1E1, TTC3, PSTPIP1, TPSAB1, RPS18, RAD50, PPP3CC, TCTA, VPS53, SSR3, WSB2
Column: srep17386-s2.xls-S3-Unnamed_73
Caption: Supplementary Tables

Genes (18): XRN2, PLK4, VIL1, STT3A, TXNDC11, PSMF1, ISY1, PTPRJ, SERPINA4, WT1, PCSK5, SHMT2, TEAD4, VDAC3, RAD54L, RPS19, TSC2, SYTL3
Column: srep17386-s2.xls-S3-Unnamed_74
Caption: Supplementary Tables

Genes (19): TACO1, UNC5B, UBE2S, VPS13A, JMJD1C, STXBP2, TNRC6B, PTP4A2, RAD9A, RPS2, ZBTB4, YOD1, ZNF451, RARB, SEPTIN9, SERPINA5, POLR3F, PGLS, ST13
Column: srep17386-s2.xls-S3-Unnamed_75
Caption: Supplementary Tables

Genes (18): ZBTB7A, ZNF8, RPS21, VEZT, RAPGEFL1, PHLDA1, TAGLN2, ZBTB47, SYTL2, SGK2, VCP, KCNH7, PPIL3, TOB1, SKP1, TGIF1, RASGRP3, RALGAPA2
Column: srep17386-s2.xls-S3-Unnamed_76
Caption: Supplementary Tables

Genes (17): TRIM33, PPP1R12C, ZBTB7B, SSH1, KPNA1, TALDO1, RALGAPB, RASSF2, TAL1, TK1, RBBP8, RPS23, SMARCA1, ZC3HAV1, WDR77, PLK3, VPS11
Column: srep17386-s2.xls-S3-Unnamed_77
Caption: Supplementary Tables

Genes (17): RASSF4, TTC17, TAX1BP3, VPS4A, PRKAB1, RBM14, TARS1, TMPRSS3, LPAR2, PLSCR1, SPHK2, ZNF217, SYPL1, RALY, ZFPM2, RPS24, YIPF6
Column: srep17386-s2.xls-S3-Unnamed_78
Caption: Supplementary Tables

Genes (16): ZMYM5, RPS25, PLSCR4, TFRC, TECR, RBL1, RASSF5, RECQL5, TTF1, ZNF207, LUZP1, TCF12, TAP1, VPS53, PRMT3, TP53
Column: srep17386-s2.xls-S3-Unnamed_79
Caption: Supplementary Tables

Genes (16): THOC5, XRN2, ZNF462, TAP2, POLR1D, LYPLA2, TP53I3, USP9X, RPS26, RFC1, TKT, TDG, PSMA2, RDX, ZNF217, RBM39
Column: srep17386-s2.xls-S3-Unnamed_80
Caption: Supplementary Tables

Genes (14): THAP11, RBSN, TRIB3, TMED1, RDH12, PSMA3, TAPBP, MACROD1, PREPL, WBP2, RNASE6, RPS28, TNFRSF14, RFC2
Column: srep17386-s2.xls-S3-Unnamed_81
Caption: Supplementary Tables

Genes (14): RNF130, TPT1, REEP5, STING1, TMEM214, TFCP2L1, RPS29, PRKAR2B, MAN2A2, ZNF143, TTC4, RFC4, PSMA5, ZBTB11
Column: srep17386-s2.xls-S3-Unnamed_82
Caption: Supplementary Tables

Genes (14): TRAF6, PRMT2, TNFSF13B, SELL, RFC5, ZZZ3, MAPK1, RPS3A, RND1, PSMG2, TUBB2A, ZNF521, TOM1, TUBA1B
Column: srep17386-s2.xls-S3-Unnamed_83
Caption: Supplementary Tables

Genes (12): UBR1, TROAP, TRMT112, MAPK8IP3, RPS4X, RNF168, RPRD1B, RAB3D, TRAFD1, UBA52, SH2D3C, PRUNE2
Column: srep17386-s2.xls-S3-Unnamed_84
Caption: Supplementary Tables

Genes (12): RPS5, TSN, TRIM21, RNF8, MATR3, TRPM4, RRBP1, USE1, RAB29, WDR89, SMCHD1, PSME3
Column: srep17386-s2.xls-S3-Unnamed_85
Caption: Supplementary Tables

Genes (11): RBBP5, MED13L, TYMP, VAPA, PSMF1, SLC16A3, RPA1, YARS1, UFD1, RPS6, SPI1
Column: srep17386-s2.xls-S3-Unnamed_86
Caption: Supplementary Tables

Genes (10): PTBP1, RPA2, RPS7, ST8SIA4, SLC40A1, UTP18, ZBTB45, UBE2G2, RBM15B, MYNN
Column: srep17386-s2.xls-S3-Unnamed_87
Caption: Supplementary Tables

Genes (10): RRM2B, RMI1, UBE2L6, RPS8, STK17A, WDR82, NADK, SLC9A8, PUF60, ZNF3
Column: srep17386-s2.xls-S3-Unnamed_88
Caption: Supplementary Tables

Genes (10): SMARCA2, NRP2, RSBN1L, SALL4, QKI, TRPV2, ZNF426, UBXN1, XAB2, RPS9
Column: srep17386-s2.xls-S3-Unnamed_89
Caption: Supplementary Tables

Genes (10): USP18, XPNPEP3, RPSA, USP15, SEMA3C, RAB37, NUCKS1, SART3, SNX5, ZNF436
Column: srep17386-s2.xls-S3-Unnamed_90
Caption: Supplementary Tables

Genes (9): VAV1, RSL1D1, YAP1, SHQ1, SPG21, WARS1, SERPINB8, NUP153, RAB4B
Column: srep17386-s2.xls-S3-Unnamed_91
Caption: Supplementary Tables

Genes (9): ZFAND2B, WDR7, OAZ2, SF3B2, SLTM, SSH2, TPT1, RABAC1, WIPF1
Column: srep17386-s2.xls-S3-Unnamed_92
Caption: Supplementary Tables

Genes (8): SMC1A, ZFPL1, OSBPL5, WNK4, RBMX, SPAST, WDR18, STX12
Column: srep17386-s2.xls-S3-Unnamed_93
Caption: Supplementary Tables

Genes (8): STOML1, ZNF212, YWHAZ, TASP1, WNT5A, PAIP2, RNF138, SPATS2L
Column: srep17386-s2.xls-S3-Unnamed_94
Caption: Supplementary Tables

Genes (6): RPIA, TDP1, ZNF70, PAK6, TFAP2A, SPINK5
Column: srep17386-s2.xls-S3-Unnamed_95
Caption: Supplementary Tables

Genes (5): SPTLC2, TGIF2, PAX2, RWDD1, TERF2
Column: srep17386-s2.xls-S3-Unnamed_96
Caption: Supplementary Tables

Genes (5): SFI1, PCNP, TIPARP, SUMF1, TPP2
Column: srep17386-s2.xls-S3-Unnamed_97
Caption: Supplementary Tables

Genes (5): TRPC4AP, TOP2A, PDCD6, SYTL2, SLC1A1
Column: srep17386-s2.xls-S3-Unnamed_98
Caption: Supplementary Tables

Genes (5): UNC5CL, TAF11, PFDN1, TOR1B, SPG21
Column: srep17386-s2.xls-S3-Unnamed_99
Caption: Supplementary Tables

Genes (5): SPG7, TP53BP1, PFDN4, USP21, TAF12
Column: srep17386-s2.xls-S3-Unnamed_100
Caption: Supplementary Tables

Genes (5): PHF20, TPRG1L, TAF4B, STK16, USP6NL
Column: srep17386-s2.xls-S3-Unnamed_101
Caption: Supplementary Tables

Genes (5): SUPT4H1, TRIM47, TLE1, PRDX6, ZBTB5
Column: srep17386-s2.xls-S3-Unnamed_102
Caption: Supplementary Tables

Genes (5): PRKAA1, UNG, TANGO6, TCF3, ZNF133
Column: srep17386-s2.xls-S3-Unnamed_103
Caption: Supplementary Tables

Genes (5): ZNF385A, PRKACA, TNFAIP8, THAP10, WDR48
Column: srep17386-s2.xls-S3-Unnamed_104
Caption: Supplementary Tables

Genes (150): APPBP2, ACAT2, AP3B1, AATF, ATG5, C1QBP, ABCD2, AFP, ARGLU1, ACTR1A, AKAP13, ASH2L, ACTC1, AHSA1, A2M, AHCYL1, BEST1, AHNAK, ADRA1B, ADM, APRT, ABCC2, ANPEP, ABCA2, ATAD5, ABCB4, APPL2, ANXA2, ARL14, ACAD8, AKT2, ACTB, ADAR, GLDC, DUSP2, AKAP1, ABLIM1, ADARB2, AAK1, CXADR, CA9, ALPP, CLNS1A, ACVR1, AAMP, ABCG1, ABCC5, CENPM, AGTPBP1, ASB13, ALDH1A1, ACIN1, ADAM10, ATF6B, ANXA9, CCL4, ALB, ACE, FAT1, ADPGK, AZGP1, AARS1, CP, ALDH1A2, ARID5B, ACTA1, ACD, ATAD2, ADARB1, ABL1, COL2A1, AHCY, ADNP, ACSL3, HAND1, ABCB6, ABCE1, ADIPOR2, AGPAT1, ACOX1, ACTL6B, ACOT13, BMP7, ADRM1, CDK1, ACOT8, ADAMTS5, CD4, AP2A2, AKAP8L, AGPAT4, ARF3, ANXA6, ABCD3, AAGAB, AKAP11, CCDC6, ALCAM, ABHD5, AGFG1, EIF4EBP1, BIRC2, ACACA, COIL, ACSL4, ANAPC13, ADORA1, ACAN, AGER, ABHD10, ABT1, ACADSB, ARFIP2, ABLIM3, BRCA2, ALX4, BHLHE40, ABCF1, ACTG1, APP, ASXL1, ABCF3, ACTR5, ADAMTS1, AP1S1, ARL8B, BASP1, ALDH2, AGGF1, ADIPOQ, ANKRD6, ABAT, CALU, APOL2, AFF3, ALAS1, CALB2, ACADVL, ADNP2, ANKRD12, ATP2B4, AIP, ANK3, ARHGAP15, ARHGEF10L, CD7, ARL4D, CIB2, ADAMTSL4, AICDA
Column: srep17386-s2.xls-S4-Unnamed_2
Caption: Supplementary Tables

Genes (156): EEF2, ACTL6A, AHSA1, DLK2, AMPD3, AP2S1, ADRA2A, GET3, BANK1, ABL2, TRAPPC14, AKAP8L, ACTR3, CHERP, F2, ADD1, AGPAT4, ABL1, ABCB8, ARHGDIB, DMWD, ANAPC2, ARHGAP24, COG7, BLOC1S1, ANKRD2, BIN2, DLX2, ARSB, ACTR3B, DDAH2, ACTR2, ARHGAP1, ASMTL, APOF, GRK2, ADCYAP1, H1-2, ADCY2, AGR2, B3GNT2, HDHD5, AHDC1, ARFGAP3, CAB39L, APLP2, COL9A1, ABCC3, DBF4, C5orf22, EPHB1, CCT8, ANAPC5, ANKFY1, CCT2, GTF2I, AOC3, ATP6V0C, ASPA, ACLY, CYB561D2, ANP32B, AHI1, APBB2, ALDH3A2, CCL5, AP3B2, BCL2L10, KNL1, ID1, ABI2, AFF1, AKR1C1, AGRP, AIFM1, ENTPD2, ALAD, ATP7B, BRAP, APPL2, RMC1, AKR1A1, ARL6IP1, AGFG2, CDH10, DZIP3, DHPS, DENR, BCHE, ASS1, ATN1, ARL2, AKAP12, ARRB1, ATP6V1H, AKR1B10, CTR9, ANKRD1, ARPC1A, CHD8, GPT, CCHCR1, BAZ2A, CCNG2, ARHGEF17, ASAH1, ACVR2B, ALK, ADA2, CTCF, AKTIP, CELF2, MC1R, APRT, CAMKK2, DHCR7, BRMS1, DAPP1, BAIAP2, ACSM3, CALM2, ANAPC10, AP1B1, ARPP19, DUSP22, GRK3, ACHE, ATP6V1E1, BMAL2, BTBD1, CARHSP1, BRF2, BIRC3, BLZF1, ACTN4, CCNB1, AFTPH, DDX51, AP2A2, AHCTF1, ADAM9, BMAL1, ALS2CL, BTG3, CELF1, AGPS, CDK5RAP1, ARAF, B2M, ABCA6, COL13A1, CARS1, H1-0, ARF4, ACP5, AGRN
Column: srep17386-s2.xls-S4-Unnamed_3
Caption: Supplementary Tables

Paper: PMC4671005 (part 2 of 8)
